Source: Rummagene, which extracts columns of genes from supplementary tables. Genes are given as human symbols even where the study used another organism, and not in the table's order.

Genes (80): AAAS, ABCD4, ACAA1, ADGRG6, AP1G2, ATP11C, ATP13A3, BAG6, BAIAP2, BMI1, BSCL2, CA12, CASK, CDC25B, CRBN, CWF19L1, DDR1, ECT2, EFCAB14, ENTPD6, ERCC1, FAM107B, FASTK, GOLGA2, GOLIM4, GUSB, HDLBP, HNRNPK, IMP3, ISOC2, ITPRID2, KITLG, KRIT1, LARP1, LRIG2, LRP8, LTAP1, MAP3K7, MBNL2, MDC1, MORF4L2, NDUFAF7, NR2C2AP, NRCAM, NRM, NTAQ1, OGDH, PFKM, PGM3, PIP5K1A, PPM1K, PPP1R12A, PPP5C, PRRC2B, PTPN3, PUM2, RSRP1, SCARB1, SEC31A, SELENBP1, SENP6, SETD5, SFXN2, SH3BGR, SIGMAR1, SKA3, SLC29A2, SLC2A6, SMC5, SRPK2, SYNRG, TAF2, TMEM263, TPCN2, TPD52L1, TTC8, TUBD1, WSB1, ZDHHC16, ZNF638
Column: pone.0078031.s006.xlsx-Sheet1-Official_Symbol
Caption: exon inclusion by semi-quantitative RT-PCR in 3 biological replicates (Figure 1, Figure S3A,B and **Table S1**)  Complete set of results from HJAY analysis in MCF-7 cells with RBM38 knockdown by siRNA. Column headings include hg19 chromosomal coordinates, Affymetrix assigned transcript IDs, junction probeset, exon probeset IDs, as well as specific exons IDs. Following each probeset, a splicing index direction of change in signal is shown with “-“ or “+” and indicates the junction change in response to RBM38 knockdown. The predicted effect of RBM38 expression is indicated with “enhance” or “silence”. Targets are ranked by the lowest p-value among the probsesets that predict the change in splicing. Targets examined in this study are shown in red. (XLSX)  Click here for additional data file

Paper: PMC3820963
